Paper: PMC3352975
Gene lists read by software from the paper's tables and supplementary files (Rummagene). Names were converted to human gene symbols, whatever the organism studied; row order is not kept.

Column: nihms351313.nxml--Unnamed_3
Caption: in the dermis, but gene expression in this “lymphoid” area has not been investigated. **Table 3**  A short list of DEGs in psoriasis lesional RD/ICs vs. non-lesional RD (LCM)*SymbolFDRRGS1RRM2LAMP3CXCL1ABP1CXCL2PLXNC1SAMSN1CCR7STAT1CCL19HMMRCD28MREGGZMBCD83CCL22ADAMDEC1ZWINTF5CXCL13TUBB2BANP32EPRKCBTNFRSF11B
Genes (24): CCL27 CDH1 CLCA2 DCT DSC1 DSC3 DSG1 DST EXPH5 F2RL1 FGFR3 KRT1 KRT2 KRT5 LY6D NSG1 PERP PKP1 POU2F3 PTPRZ1 TFAP2A TUFT1 TYRP1 ZNF750

Column: nihms351313.nxml--Unnamed_1
Genes (24): ADAMDEC1 ANP32E CCL19 CCL22 CCR7 CD28 CD83 CXCL1 CXCL13 CXCL2 F5 GZMB HMMR LAMP3 MREG PLXNC1 PRKCB RGS1 RRM2 SAMSN1 STAT1 TNFRSF11B TUBB2B ZWINT
